Paper: PMC5893535
Source: Rummagene, which extracts columns of genes from supplementary tables. Genes are given as human symbols even where the study used another organism, and not in the table's order.

Column: 41467_2018_3856_MOESM7_ESM.xlsx-Differential_ATAC-Seq_peaks-Unnamed_4
Caption: peak associated with SLC1A2 is specific to the retina, and another peak within the SLC**4**  Supplementary Data 4
Genes (600): TMCC1, PDE10A, ITGB5, IGFBP5, PRKCE, PRDM5, ANGPT4, MEOX2, PARP4, SH2B1, EEIG1, TBC1D1, DNAJC8, ZNF423, ZEB2, FOXP1, TULP4, BMP1, TK1, F2R, DNMT3A, NT5DC3, ASB4, PRKN, CYCS, SNX30, GLIS1, NARF, CST7, FUT8, HDAC9, PRKAB1, ITGA8, GAB2, TMEM98, KCNK3, COX10, SLC25A25, NEUROG2, VWA3B, SH3BP5, RANBP3, TASOR, MED15, MRPS25, APBA2, EMC2, MAP2, LITAF, ECE1, DPP9, LUZP2, OSBPL5, RGS3, H1-10, SLC23A2, CFP, FARS2, NCAM1, ACSBG1, BAIAP2, DOCK2, MAT1A, CCDC57, LRRFIP1, SLC4A5, IL2RB, RAMP1, FBXW7, ATP6V0D1, MOB3A, ALK, MUC4, COL9A2, GRB10, MAN1B1, CACNA2D3, OSBPL6, RABEP2, SCG5, IQSEC1, RCC2, CDH11, PXN, RPH3AL, JHY, NR4A1, RAPGEF1, PLXNB2, PAX8, GRB7, ANKH, ABHD17A, OTULINL, RASSF2, NRAP, VAV3, COL15A1, SOX13, DPYSL5, SLC39A12, CDK5RAP2, ADIG, LPP, GMDS, TGFBR3, TBKBP1, GXYLT2, HK1, SYNM, PTPRM, TRPM1, DDX6, PDE4D, RIPOR3, RUNX1, D2HGDH, TRANK1, IPMK, PDLIM1, SHANK2, EPB41L3, KCTD5, MYH10, CERS4, KDM4B, RORC, MOCS1, GRIK1, CNOT12, GPR132, ARHGAP35, GFRA2, SAMD3, PTPRN2, ZNF396, TG, FBXL7, ELL, THOP1, HOMER2, STK39, PRODH, GABBR2, EPHA7, PTK2, PXDNL, TNFSF9, CLCN1, SLC22A23, STK16, ZNF710, GRID2, MYLK, WDR18, PRIM2, FBXO2, CALD1, PKD2, CREB5, SERTAD4, DCC, RPTOR, CIAPIN1, TBX18, ALDH1A3, TFEB, HMOX1, TECR, CNIH3, PDCD11, PTPN13, NFATC1, SMTN, LASP1, SMG6, RMDN3, LAMB1, CDC27, RPLP0, ARHGAP23, CXCL13, ADCY2, GPCPD1, FLVCR2, ZNRF1, GPR15LG, FANK1, TGFA, ELN, TPM1, NID1, PDE6B, EIF4EBP1, ZFYVE28, SMAD3, LMOD1, BEND3, CIC, TNIP2, RAP1GDS1, ATOH8, CASP10, IL19, IL34, OSBPL3, DHRS11, MGAT5, SLC47A1, TMOD2, CPAMD8, DHRS2, PARVB, POU6F2, FAM53B, SIPA1L3, RAB20, SOX8, ADGRG1, RASSF5, REST, FOXN3, CSRNP3, SENP5, PUS10, JAM3, TAL1, SORBS2, CLU, COL24A1, RFC2, NAV1, PLIN4, MYO1D, GTF2IRD1, TENM4, RETREG1, ZFAT, VIT, NXN, ARMC9, TULP2, SLC12A8, SCUBE1, MAN1A1, ARHGAP10, TMEM161A, PPARA, MUC6, ANKRD30BL, LAMC3, VWC2L, DAPK2, TRAK1, SERPINE2, EFHC1, FAM78B, ICAM2, SAMD4A, PRSS16, CBL, ADARB2, AP4E1, HSPA1A, OCA2, EEIG2, CDH2, LMNTD1, PRDM16, CSNK1D, ABL1, TOGARAM2, NRCAM, TTC38, GMPS, ARL15, TEKT1, KIRREL3, RFTN1, PDE4A, CRTC1, CHST13, TFPI2, CELF4, TSHZ1, ADAMTS17, ERN1, UBTD1, NIBAN1, IFT43, KREMEN1, CCSER2, BOC, TMEM63C, CRISPLD1, SORL1, ESYT2, TNS4, ACOX3, MAP2K3, GPM6B, TGFBI, GSTO2, PPP1R15A, SCARB2, TPM4, ALDH16A1, ACSL6, RBAK-RBAKDN, MED27, ADAMTS9, PRTFDC1, DENND5B, RPL39L, MAP2K2, SULT4A1, KBTBD13, ANKS1B, KLF13, NSUN2, ASRGL1, AOPEP, CHN1, RAB6B, TNS3, TULP1, KIAA0319L, BRDT, GAS7, HIP1, RNPS1, NAALAD2, C1QB, SLC2A1, RUNX3, RGS10, HSPB1, EXD3, PTPN11, CRYL1, ABL2, JADE2, TTC39B, TGFBRAP1, KIT, PRF1, VTI1A, STEAP3, RUBCNL, COL23A1, HSPD1, RSPO2, NOG, CAMKMT, IGFBP7, RALGDS, MIMS2, FNDC1, MYOM1, RAI1, SLCO3A1, ZNF250, TTC7B, NXNL1, RASL12, NSMCE2, SYTL4, SEMA5A, GALNT2, KIFBP, CXCL14, SAMD11, LAMA3, TRABD2B, SMOC1, MST1R, MAB21L2, ARHGAP15, YJU2, EIF4B, SOS2, TJP1, GRK5, SDC3, CSTPP1, ARHGAP45, LDLR, FREM3, ZBTB38, ESRRB, CTBP2, MYOF, DPF3, EHD1, DLGAP2, HAVCR2, SCARA5, TBCD, PKD1L2, LURAP1L, CEP68, IKZF1, BIN2, MBNL2, CYP4F12, MYH15, PACRG, SPNS3, COTL1, PTGS1, ANKRD11, BACH2, STK24, GSDME, KDM2B, ATP5F1A, ENPP2, EVL, HLCS, SUSD6, ZNF626, COL8A2, OTOG, ELMO1, TRPM2, RAB11FIP4, TACC1, SYNPO, SV2B, NRP2, ROBO4, TCEAL5, SYNE2, TPTE, HSPA1B, ST6GALNAC6, PRKAG2, SFXN2, UPK3B, CNBD2, EPPK1, LDLRAD3, NBPF1, ADCK5, POR, BTG4, PLA2G4A, S1PR4, CDHR5, HSF5, SHISA6, PKP1, KSR1, SOX6, NHS, CERK, RGS7BP, ABCA2, SLC13A3, DAGLB, DNAJB1, PIAS4, STARD13, HLA-DRA, SH3BP4, H3C12, UBXN11, CUX2, SPNS2, OCLN, SPSB4, TVP23A, TCF7L2, ANO3, SERPINF2, SH3RF3, GLI2, ADAMTSL1, FAM193B, FHOD3, GLI3, CBFA2T3, EFNB2, RADIL, SPATA13, HVCN1, DYRK3, ASB7, KCNAB1, B2M, KCTD1, TRAPPC9, GRAP2, S1PR5, KLF2, HTR1F, CAST, ADPRS, NOTCH1, DSCAML1, TNFRSF1B, GALNT10, ZC3H12D, ACSS1, GLUD1, COLEC12, NUP210, TDRD5, PNPLA3, EYA2, PDZD2, VAV2, HIVEP3, CYB5A, GBP2, STMN4, AQP1, CST3, TSPAN14, UBASH3B, MRO, PLA2G6, SEC14L5, ZFHX3, FBLN2, FARP1, COL27A1, TSC22D4, RCSD1, DST, NFIX, MAST4, ANXA11, PPFIA2, ABR, ZIC4, MB21D2, TTC34, IRX1, HTT, CIMIP2A, ATP10A, AKAP13, ERGIC1, FLRT2, EPHB2, WNT11, PNPLA5, ZC3H18, EPHA3, LMNA, GOLM1, TIAM1, PALMD, H3-3B, SBSPON, RAD51B, CRY2, ROR2, ADAM19, ALLC, C3, GGA2, MMD2, IER2, SYTL2, CDH23, MYH9, MRPL10, NKG7, ADGRB3, KAZN, CENPM, FGGY, NTM, TMEM51, ACSL1, BRF1, PALD1, GBE1, SLC7A1, VEPH1, DPYSL2, SETMAR, NALF1, GEM, SIPA1, SYT1, CTIF, MYL6, WFDC1, MITF, SEL1L3, PAX6, HSP90AA1, DNAJC7, MLLT10, SULF1, LRRC8A, CDH4

Column: 41467_2018_3856_MOESM8_ESM.xlsx-Retina_DARs-Unnamed_4
Caption: For the retina and RPE, we chose the top **5**  Supplementary Data 5
Genes (1671): ATIC, DNAH11, SLCO1B3, TMEM131L, CENPW, GYPA, AGAP1, SGCD, BLTP1, PTCHD4, ENKUR, NT5E, PTER, TRMT2B, DCUN1D1, CLNK, RAB38, CREB5, LNP1, MMS22L, DROSHA, DERL1, USP25, SHQ1, TTC39C, PCMT1, CPLX4, DPYSL2, CPE, KCTD16, RAB28, BTD, CLASP1, ELOVL2, AP3B1, UBE3D, TAB3, LYPD6, ANKRD18A, COPS5, RIN3, SH3KBP1, TES, PIEZO2, UPRT, HS3ST1, MBD2, NTMT2, ISOC1, ZNF75D, PPARGC1A, SLC1A2, RRM2B, MTIF3, LGALSL, POC1B, BLOC1S4, CTNNBL1, GABRG3, ZNF622, TMEM37, AIG1, EXOC6, CDKL5, CD86, UCHL5, DNAJC21, GSR, PDZD8, CHST9, BZW2, PSD3, STX7, FAM3C, FABP7, STX2, HSPA4, WNT2B, RXYLT1, MRTFB, MYO10, PGCKA1, COL12A1, RPP40, F13A1, ABCD3, RHOBTB3, FRMPD4, WDR70, YTHDC2, SLC4A7, CPLANE1, NLGN4X, MOSPD2, ETV6, COX7C, KIF13B, VPS13C, CXADR, C21orf91, NOBOX, NDST1, CRB1, SORBS2, SNX29, LHFPL2, GUCY1A1, ZNF236, TPD52, HECW1, ADCY1, ACER2, USO1, HEG1, RAI14, TNPO1, ATAD2B, CPQ, SYT9, EIF3H, GDAP1, POU6F2, CTBS, MAGT1, FHIT, NCAM1, FAN1, FAM241A, GRXCR1, USP24, RBBP9, MBNL1, ZC2HC1A, FAM81B, HNRNPF, CA5B, PRKN, ITGA1, NUBPL, FSTL4, PLEKHG1, USP6NL, SDCBP, HELB, ZNF326, MORC4, EDIL3, FHIP1A, WDR35, SVOP, LRRTM4, TCF7L2, TIGD4, NKX3-1, LYAR, TPST2, SYDE2, PKP2, SFXN4, CTNNA3, CCDC110, NKAIN3, EIPR1, COPG2, ARHGEF26, FAM110B, PCDH9, SMYD3, INPP4B, ATRNL1, ACO1, STRN3, NNT, SORCS1, AKAP7, WAPL, ARHGAP32, NME7, SLC15A4, APBB2, PCSK2, PALM2AKAP2, CYLD, RS1, MAP3K1, COL28A1, CXXC4, LRIT3, AIFM1, DDC, PSTPIP2, SMC6, NFATC2, GPC6, FXR1, PIBF1, FAM124A, STARD5, GDF10, GUCY2F, MAEL, FECH, TMEM132C, RP1, PLXDC2, PROM1, PTK2B, DEPTOR, RPIA, FHL1, NHS, AFF1, ANK3, AGTPBP1, SH3GL2, ZFAND6, GLIPR1L1, WDR11, VPS36, SYT1, CSMD3, BMPR2, PDLIM5, C1QL3, SH2D4A, HEY2, NOC3L, L3MBTL4, GABRB2, HS2ST1, KIF2A, PAX5, CLVS1, KIAA1328, NAV3, EYS, OTC, CDYL2, TATDN1, UPP1, HTR1A, SUSD6, SPRY1, MINDY2, KATNAL1, PLEKHH1, WWC2, PIK3C2G, DEPDC1B, FOXP1, SVOPL, NCAPH, FHOD3, PPP4R2, CDH8, TMBIM4, ENTREP2, ST3GAL4, DOK6, FTO, DOCK5, RNF144B, TGFB2, SLC39A11, HIBADH, WDR27, ELF1, NAV2, SACS, TPP2, INSM2, ACOX3, TTC33, ARID1B, KIF21A, HFM1, SLC2A13, UBE2D1, RNASET2, CCSER1, RAB10, PLCB1, CRISP2, IGF2BP2, ABCG1, GREB1L, MDGA2, JAG1, CEBPZ, NRXN1, GALNT17, FH, PROS1, HEY1, BBS7, CUL3, MTRF1, ABCA13, PDCD4, ATP11B, PAK3, SPIDR, SLIRP, PPP1R12A, NEDD4L, MYSM1, ADGRA3, EBPL, E2F5, IMPA1, ANXA13, NELL2, CSTF1, DIS3L2, ITPRID2, MIGA1, PAPSS1, TRAPPC12, KDM1B, MPHOSPH6, MBTPS1, VSTM4, RBM38, PALLD, NTM, CA2, ATRX, TRPM3, OFD1, ANKRD44, ITPR2, PRKAA2, CDK8, NTAN1, METTL8, SHROOM3, SLC40A1, TSPAN5, ZBTB38, C2CD5, ZCCHC7, FGD4, HOOK1, FRRS1, DNER, MICU3, LRCH1, AK5, DIAPH2, PARD3, RO60, TMX3, HBS1L, PGGT1B, MIER3, SHROOM4, ANKIB1, PDE7B, GSTCD, MGMT, CILK1, RPS6KA6, SEMA6D, TMEM244, NIFK, HERC3, PTPRK, NIPAL1, ELOVL7, ARHGEF9, MAK, EFHC1, RALYL, PDE4D, DNAJB14, SGCE, ARMC9, SEC23A, JAKMIP1, CRY1, ERO1B, ITGB1, GLRA3, CHODL, RBFOX1, CDCA7L, XIRP2, CD2AP, TNS3, POLR2D, ZBTB7C, ATF7IP2, CCT5, LRBA, TMEM245, C8orf34, GDAP1L1, JMJD1C, COMMD2, BCAP29, MAP4K3, MERTK, IMMP2L, PTAR1, ALS2, WWOX, GRB14, CDADC1, TRPC3, BIN1, LINGO2, ITGAV, RIPK4, PTCD2, ANGEL1, RABGAP1L, SAMD12, MGAT5, PRDM5, CNTNAP5, GPC5, PPEF2, EVI5, PDLIM1, SPMIP8, ADGRG7, PTPRD, MNAT1, BBX, AGA, BTBD3, GFM2, SPHKAP, FAM107B, RAB3GAP1, AGK, PTPN13, RICTOR, ZMIZ2, CDK14, WDR36, PRLR, MAP9, LPP, UST, QTMAN, DCPH1, PARD3B, COL4A6, SPOCK3, POU2F1, CSTF2T, AMACR, COL4A4, CCNY, ATXN7L3B, LAMA2, MPDZ, VWA8, MBOAT1, ADGRL3, ESRRB, ILDR2, NUP93, CTNND2, LXN, APLF, CBR1, RAD51AP2, RP2, CERS3, PXDN, NUDCD1, FBXL2, EAF2, METAP1, SNX13, GRB10, DOP1A, GAS2, NDP, ARHGAP29, NEDD4, CADPS2, AFF4, TMPRSS2, BARX2, F2RL2, ERBB4, TMX1, SCAF8, ERCC6L2, AQR, TMEM144, POGLUT1, KLHL20, TSHZ1, PRKAR2B, PIK3C3, CCDC138, DCX, LRRC4C, NRAP, CC2D2A, CHRM3, CERKL, PTPN21, ABRAXAS1, SNX24, EML5, MX2, EEF1A1, FAIM, LRRC8B, FAXC, RNF217, CDC14B, TTC27, SPON1, TBC1D19, SETD7, MARCO, SGCZ, MC3R, TRPM2, GLS, SYTL3, WDPCP, EPB41L5, RALGAPA2, SMARCA5, ANXA6, ZHX2, DNAJC10, LRP2, ACSL4, VAV3, PFDN4, TEK, DYNLT2, DGKD, MAGI2, TBL1X, HIBCH, RNF144A, KSR2, CCDC6, OR51E1, NCOA2, PCDH15, MEF2C, AP3B2, CFAP54, RSRC1, BTC, SNTG2, LANCL1, TTC21B, SMIM10L2A, ADGB, CSNK1A1, LRATD2, CNGB3, UNC80, CCDC71L, HTRA1, MCU, RMDN1, NCOA7, MICU1, MPP4, INVS, CCDC91, SLC44A5, SLC22A2, PI15, DYNC1LI1, FREM2, PCGF5, PIGB, TRAPPC9, GFM1, NRG1, FBXO4, VTCN1, SPRED1, CDIN1, CCDC39, SCAMP1, RELCH, CNTNAP2, TAF3, INPP5F, ECT2, CHST10, DCTD, PHTF2, TBCK, SLC24A3, KHDRBS2, RPAP2, GGACT, FAT3, SSX2IP, TNKS, SANBR, MEGF10, PUDP, DIXDC1, ZNF337, CCDC90B, PPP1R42, SIPA1L2, PREPL, NDUFS4, ADK, ESD, ATP8A2, PPP3CC, RAB2A, ATP2B1, PERP, TMEM74, RMC1, DTNBP1, ANKAR, NOVA1, TEX9, ARK2N, RAB9A, STRN, C1GALT1, RBKS, CDKAL1, ADAM19, GPD2, KMT2E, D2HGDH, CNTNAP4, PKDCC, GTF2A2, NAA25, PFKFB2, FAM107A, TEX26, SRPK2, MACROD2, FGFR2, DPF3, IFT57, IBTK, CLMN, GRIN2B, NCOA1, CYB5A, DSCAM, NFIB, BARD1, CNKSR2, CMIP, GRIK1, NRBF2, MAST4, HERPUD2, SNX8, CDC14A, DAAM1, SGK1, DMD, SDHAF4, ZC3H7A, CACNB2, CENPP, HNRNPU, CDH11, NR5A2, SLC9A8, SAMD5, EPHA3, RNF170, AMPH, CELF2, ARHGAP42, ECHDC1, PRKD1, TMEM242, COBL, DPYSL3, NEGR1, FNDC1, MRPL30, PPP2R2B, ETS2, EZH2, SYNE2, SS18, ATRN, ACSL1, TOPBP1, RUFY3, FBXL17, DTNA, HECA, FAM53B, CTNNAL1, UNC5C, AVL9, TMEM164, LURAP1L, DNAAF11, IMPA2, ERI1, RAX, GFPT1, SLC25A13, FBXL7, REPS1, SLC35A3, CABLES1, GALNT2, KDM4C, TMPRSS3, KIF16B, SH3RF1, FZD3, VEGFC, FARP1, CCDC14, ATP8A1, NXPH1, XPO4, IKBKB, MRLN, THNSL2, MISO1, ATP9A, ROBO1, GALNT1, C4orf33, TFPI2, SAXO1, BRAF, RAB11FIP2, CHAF1B, MED12L, EMC2, CDH18, KALRN, CMTM4, COG5, TSPAN7, CEP78, ZFP64, TNIK, MZT1, KAT2B, UCHL3, TLE4, ABTB3, ABCA4, AUH, USH2A, DCDC2C, SNTG1, FAAH2, RIMS1, URB1, DTHD1, GPM6B, TAPT1, TBC1D32, PDZD2, NOX4, NR4A2, MFN1, IDO2, VGLL4, FA2H, ZNF518B, RBL2, CSTF2, EEPD1, NCKAP5, ATMIN, TPK1, OTULINL, NRCAM, ANGPT2, ICA1L, CCNI, MIA2, PARP4, ITGBL1, THADA, TTC23L, ADAMTSL3, IDE, VRK2, LCORL, GRM1, CFAP90, HPS3, FBN1, FAM169A, KCNH7, CDH12, SPRY2, DENND5B, PBX1, RIT2, KIF13A, MBNL2, SLC38A9, OSBPL1A, FRMPD2, DLGAP5, WLS, KLHL29, PRPF39, COL4A3, SMAD2, BCOR, SLC35A5, SFMBT2, INTS6L, RNF150, DCLK3, NKAIN2, PDE3A, TMPRSS11A, IGF1, CLYBL, TOPAZ1, KCNB2, MED23, EBF1, ZNF704, SMYD2, RBM11, UBA6, DEPDC4, FBXL4, F2RL1, PHIP, SDHA, RB1, FAM120A, NALCN, AP3M1, OPN3, NMNAT3, NT5C2, FOXK1, HS3ST4, NHLRC2, DIRAS2, ZNF277, RRP15, MCM9, GALNTL6, MRPS27, SCLT1, NIT2, THOC3, ZNF658, PTPRE, MTR, RNF19A, CTIF, ARHGEF10, ELMO1, TMEM237, DLGAP1, RAB14, USP10, EBF3, PHKB, ZDHHC13, EXT2, ZFP36L2, PLCXD2, AMMECR1, FRAS1, RPE, ARFGEF1, ITGA4, UBE2E3, KATNA1, NAP1L3, SLC15A5, TUSC1, TENM2, CEP43, ATP6V0D2, METTL21A, PCSK5, CNOT6L, MRPS28, ABCC4, DIAPH1, CCDC85A, IMPG1, ARMC3, GRM8, OPHN1, ADGRV1, MAMLD1, ZNF438, SAMD3, CREB3L2, HHAT, SMARCAL1, KDM6A, CTSV, VPS26C, PIK3R4, KCTD1, MSGN1, ESR1, FAM135B, ZSWIM6, WWC1, HMGN5, FLRT3, RBM20, BRINP2, SLC44A1, EPHA6, ABHD3, CTSH, GCC2, CRADD, RYBP, SLC17A5, LDAH, TOX, CLGN, STIM2, FMO4, TNFAIP3, IMPACT, EPB41L2, SETBP1, NDUFA12, EGFLAM, UGGT2, GFRA1, KIFAP3, SHTN1, RAB18, KLHL4, STAM2, ZNF385D, VPS26A, LARGE1, MLH1, HLCS, ZNF862, MGAM2, CCDC102B, AKNA, PIP4K2A, EPB41L4A, CHD7, OSGIN2, CDH7, ATG4C, PRELID2, PLEKHA5, COL22A1, LPCAT1, SYNE1, NUFIP1, FAM151B, RNF122, AMFR, RWDD3, PTPRT, INPP4A, PRDM1, ARHGAP10, ANKH, CACNA2D1, PCARE, ELAPOR2, COL25A1, RCBTB1, ELOVL4, RNF149, HIPK2, RLIG1, SUPT20H, PKN2, CPOX, CALCR, CDKN2B, MYRIP, GRIK2, MYO3B, NEDD1, DCK, GXYLT1, MROH9, CAB39L, NLGN1, PAMR1, SLC30A4, CDC20B, NABP1, ARK2C, ETNK1, TTC29, MATN2, AFP, HPRT1, CYP7B1, CACNA1F, APPL2, GPATCH2, DACH2, PPP3R1, ZC4H2, PPP2R1B, NEK7, PPP1R9A, SPAG17, BCL2L11, RIMS2, RAPGEF4, SPOCK1, HTR1E, OLAH, BCKDHB, CNTLN, YIPF6, HUS1, GLIPR1L2, RASA2, REPS2, FERMT2, FOXO1, FGD3, MTHFD2L, SPATA4, DPYD, GBA3, FRMD4B, HYDIN, PSRC1, ENTPD7, AR, CLDN23, RFX7, ACTR2, NDST4, CCDC149, MMP16, AAK1, ME2, QTRT2, PPFIA2, PPM1A, FBXO8, PDXDC1, EPHA5, DDAH1, ARHGAP24, ATE1, TRPS1, HACE1, TMEM108, GAREM1, ANO4, PPP2R2A, IL17B, AK7, YKT6, CRPPA, SLC35B4, UNC5D, TRDN, ORMDL1, PLEKHF2, RAP1GDS1, MYOM2, KAT6A, PAK5, PGM2, DRD3, TET2, AOAH, XRCC4, RBIS, SLC38A8, MID2, CPPED1, OLFM3, GMDS, SACK1D, OPTN, AP3S1, SDC4, CSRNP3, SLCO4C1, SENP7, HSBP1, SLC10A7, VIPR1, TLR5, ANKRD33B, VLDLR, BMPER, EMB, PTH2R, PPP3CA, CLSTN2, CYFIP2, ITGA6, MYO5B, MYH15, MGAT4C, SATB1, TFDP2, RAPGEF5, FBXW11, WDR17, WDR43, NRIP1, BAZ2B, YIPF5, STK3, GALNT10, BTBD8, FEZ2, ADAMTSL1, AKAP13, UTP20, SUCLG2, SLC71A2, SAP30L, GUCY1B1, FNDC3B, SUCO, CLASP2, MITF, PTPN3, LRRC63, ZNF608, TET1, ZFPM2, ALMS1, ALCAM, TAFA1, DPY19L1, GPRIN3, SHROOM2, C14orf39, DAB2, MANBA, GCH1, RSU1, IMPG2, RFTN1, PLEKHA1, RARB, ALPK2, DYNC2H1, EML1, DNAJC1, MAML3, TAFA2, SEMA3A, VEZT, TRPC5, PRIM2, RD3, RUNDC3B, PIK3AP1, SNX25, FBXO15, SEC24D, TNFRSF19, TMEM117, ROS1, FOXN4, GUF1, PRPS1, PLA2G4A, LRRIQ1, EXOC1, IKBIP, MAP2, RASGRF2, CBLB, KCTD8, PCTP, YES1, SEC24B, SPDL1, FANCL, SNX31, ABI2, FUT4, NPAS3, SLC24A2, STPG2, ASH2L, ELAC1, SPEF2, MEP1B, KLHL14, AUTS2, DUSP10, INTU, TINAG, GLB1, RGS12, AGBL4, RYR2, SAG, CASP6, CAMK1D, HEBP2, CTSC, TSPAN19, SMPDL3A, ZPBP, ADAM9, PGM5, FRYL, PKD1L1, FSTL5, ZDHHC14, ESF1, LSAMP, PRKD3, PPIC, MEI4, GABRB3, NCOA4, ZBTB24, ZNF24, CLXN, LARP1B, MCTP1, DIAPH3, KLF5, ROCK1, LRMDA, RAB11FIP1, BAIAP2L1, KCNC4, HSF2, LDB3, ACAA2, RHOBTB1, GOLIM4, VPS41, ME1, TMEM167A, KIAA1217, SLC8B1, EXOC4, UNC13C, DERA, ANKS1B, AFG2A, PIWIL1, LIFR, SOX5, MBP, FBXO16, SH3GLB1, NRF1, HNRNPLL, TRAK1, ATOSA, WWP1, TMPRSS11E, GMPS, PPFIBP1, UBL3, SRGAP1, SUGCT, EPHA4, CFAP299, CAPN7, GPR137B, SLC39A14, CEP152, OXCT1, RANBP17, ATP7B, RINT1, CCDC171, RBM41, NCAM2, ANKRD36C, FAM114A2, SPAG16, ADAMTS9, DGKB, CDS1, ATP6V0A4, KCNMA1, TIAM1, GCA, MAOA, FAM13C, TLK1, MUSK, ZBTB20, RAB20, ANXA5, DCC, EYA1, RAB22A, ANAPC4, MYLK, RFX3, AGFG1, DNM3, KCNH1, PDE7A, PRKCB, SLX4IP, TMCC1, OLA1, MESD, NOTCH2, AMOT, PPP4R1, SUPT3H, SLAIN1, SAMD4A, MTMR7, THRB, TXNDC5, SNAP25, PRKACB, SMTN, HCN1, LIN7C, KCNV2, NCALD, KCNIP4, IL1RAPL2, MRPL1, DLC1, NBAS, TRPC1, ARB2A, ST3GAL1, PREP, SPTBN1, DNM1L, SLC7A1, ANK2, RNF13, CCDC125, PPM1H, DPH6, RALGAPA1, TRIM36, CRIM1, NR3C2, VPS13A, TUSC3, KIAA1549, FZD5, ASPH, LRP1B, CSTF3, PDE1C, RP1L1, DSP, NT5DC1, CDH2, SH3BGRL2, CENPF, MRPS31, CELF4, SBF2, PDCD2, FGF13, TJP1, ZDHHC23, IQGAP2, NFKB1, CEP120, ALLC, BRWD3, GADL1, ATP1B4, TASP1, CERS6, HDAC9, RIF1, SLC25A15, FNIP2, SAXO6, MCUR1, CYP27A1, SERPINB13, NUP37, GPC3, SAMD8, EPHB1, CACUL1, CDH4, INTS12, IKZF2, EPS8, HPCAL1, IFT88, CSMD1, SNX10, ASL, SLC35F2, AKAP6, REST, ZNF488, CDH13, SEMA3C, SGK3, PCCA, LHFPL3, LRCH2, IGSF9, CEP128, PACRG, PKIB, NR3C1, POFUT3, LBR, MTRR, BMPR1B, EXO1, PLRG1, MGAT1, DIP2A, OR2L13, MIPOL1, MEGF11, UBTD1, KCNN2, KHDC1, LRIT2, TSHR, TPM1, OTOGL, TBC1D5, RAD51B, FIRRM, C1GALT1C1L, BBS12, NPTN, RHO, FNTA, HSDL1, ASNS, ANO3, CFAP47, MIOS, AFF2, KCNJ3, ZNF407, ASTN2, UXS1, PFKP, ARL6, ZWINT, SLCO1B1, MAN1A1, HHLA2, NBN, GOLGA6L4, ANOS1, SETMAR, USP1, JMY, PLCD4, IPO8, ASXL2, GNA14, ENOX1, SLC1A1, ACVR1C, ASAH1, DST, KLF12, RORB, SEL1L3, EXOC6B, CEP112, PXDNL, RBMS3, FBXW7, KCTD3, CAPN9, TENM1, LAMA1, PPP2R3A, PCBD2, PHLPP1, CAPS2, IRAK1BP1, COX7B2, UFL1, MAGEE2, ERC2, RAB3IP, BMP2K, PPARGC1B, RUNX1, ADAMTS3, PHEX, QKI, ZNF639, NDUFV2, HPSE2, POC5, SGIP1, STEAP1B, WDFY3, RBBP5, CAMK2D, EDEM3, PSMD14, ADAMTS2, GSK3B, TANK, FOCAD, MSANTD3, CEP290, GALNT7, ZNF385B, AKAP9, PIK3R1, EHD3, ESRRG, ETF1, TMX4, NDFIP1, EPAS1, KCNQ3, CHD9, TAOK3, KBTBD11, RHBDD1, USP34, SLIT2, TOM1L1, DNAJA4, CNBD1, BBS9, SLC12A6, PTTG1, PAQR3, UBE3C, SLAIN2, TRHDE, ABLIM3, SND1, SLC25A21, TRMT9B, PI4K2B, DPP6, FBXO32, CCDC150, DCN, AMN1, MSH3, DNAJC3, PRXL2A, RASAL2, PLSCR2, XRN1, PRKG1, MMD, PRKAG2, MYO16, VPS37A, CCDC7, INTS9, PLOD2, CAB39, C4orf51, NSMCE2, AKAP5, DNAH3, KLHL13, LNX2, HDIP1, IFNGR1, TRHR, CRACR2A, NIPBL, ALOX5AP, MEIS1, MTRES1, RIOK1, IL13RA1, ZNRF3, FAM149B1, STK38L, TBCE, MTUS1, ALG6, RARS1, ASTN1, RPE65, AHI1, NRXN3, COBLL1, INSIG2, MINDY3, KIFC3, MAL2, CADM2, RRAS2, GLUD1, TBC1D23, CROT, ATP6V1A, ENPP3, DMRTA1, DIMT1, SPOPL, TTLL5, ORC5, DCDC1, TMEM33, CTNNA1, DKK2, CCDC192, LPAR4, STK39, SLC7A2, ZDHHC2, ESRP1, RDH14, CD99L2, PLEKHM3, OXR1, NAAA, DLG2, TSPAN14, PDE6A, SYCE1L, HIPK1, SNAI1, SLC25A37, MYNN, MIMS2, SEC23IP, ANXA4, RCBTB2, CTR9, TCEA1, KAT6B, C9orf72, SLC16A1, SMS, TMEM135, PLCXD3, IL1RAPL1, PAIP2B, OTOL1, GPR160, LMNTD1
